Paper: PMC3659006
Source: Rummagene, which extracts columns of genes from supplementary tables. Genes are given as human symbols even where the study used another organism, and not in the table's order.

Column: 1750-1172-8-68.nxml--Gene
Caption: Differential diagnoses of BCS are summarised in Table **1**  Differential diagnosis of BCS: autosomal recessive connective tissue disorders with blue sclera and thin corneaZNF469PR domain containing 5PLOD1CHST14FKBP14PLOD3SLC39A13
Genes (6): CHST14, FKBP14, PLOD1, PLOD3, SLC39A13, ZNF469
